Paper: PMC13632825
Source: Rummagene, which extracts columns of genes from supplementary tables. Genes are given as human symbols even where the study used another organism, and not in the table's order.

Column: SC-OLF-D6SC06085D-s001.pdf-7-Unnamed_0; SC-017-D6SC06085D-s001.pdf-7-Unnamed_0
Genes (9): C12orf57, C2, C3, C4A, C5, C6, C7, C9, PSMD1
